Source: Rummagene, which extracts columns of genes from supplementary tables. Genes are given as human symbols even where the study used another organism, and not in the table's order.

Genes (11): CYP1A1, FDFT1, LSS, LCAT, HMGCR, CYP7A1, ACAT1, FDPS, HMGCS1, ACAT2, APOA1
Column: v319.xml-Table_1-Gene

Paper: PMC10841405
